Paper: PMC4427337 (part 2 of 2)
Gene lists read by software from the paper's tables and supplementary files (Rummagene). Names were converted to human gene symbols, whatever the organism studied; row order is not kept.

Column: pone.0126762.s014.xlsx-S10_Table-Unnamed_5
Caption: pairing stability. From the list of interactions and networks found by the IPA suite (**S10 Table**)  Integrated analysis of miRNA-mRNA relationships.(XLSX)  Click here for additional data file
Genes (201): ABL1, ABL2, ACSL3, ACSL6, AKAP9, AKT1, AKT2, APOBEC3F, ARHGAP12, ARHGAP19, ARHGAP20, ARHGAP21, ARHGAP24, ARHGDIA, ARHGEF15, ARHGEF4, ARHGEF6, ARID2, ARRB1, ATF3, ATF4, ATM, AXIN1, AXIN2, BAK1, BCL10, BCL11A, BCL11B, BCL2, BCL2L1, BCR, BMP2, BRD4, CAV2, CBFA2T3, CBFB, CCNK, CD79A, CDH1, CDH2, CDH5, CDH9, CIITA, CLDN11, CLDN14, CLDN5, CLDN7, CLDN8, CLDND1, COL1A1, CREB1, CREB3, CREB5, CREBBP, CTBP1, CYLD, DCLRE1C, DDX6, DKK3, EDC3, EGFR, ELK4, ELN, ERBB2, ERBB4, ERC1, ERCC1, ESR1, ETS1, ETV6, FGF13, FGF18, FGF2, FGF23, FGF5, FGFR1, FGFR2, FGFR3, FOXO1, FOXP1, FZD2, FZD4, FZD7, GADD45A, GATA3, GNAQ, GNAS, GRB2, HMGA1, HOOK3, HRAS, HSP90AA1, IDH2, IFNAR1, IKZF1, IL21R, IL6ST, ITK, KLF6, KNL1, KRAS, KRT7, LCK, MALT1, MAP1B, MARK2, MCL1, MDM2, MDM4, MECP2, MED13L, MET, MLLT1, MLLT6, MSI2, MYC, MYCL, MYH11, MYH4, MYH9, MYLK, NBN, NCKIPSD, NCOA2, NIN, NONO, NOTCH1, NOTCH2, NOTCH4, NR4A3, NSD1, NSD2, NSD3, NUP98, PAFAH1B2, PARP1, PATZ1, PBX1, PDE4DIP, PDGFB, PICALM, PIK3CA, PLAG1, PML, POLR2C, PRKCA, PRKCE, PRKD1, PRRX1, PSIP1, RAD23B, RAD51, RAF1, RARA, RBM15, REL, RET, RHOA, RPA1, RRAS2, RUNX1, SDHD, SH3GL1, SMAD3, SMAD4, SMAD5, SMAD7, SMARCA1, SMARCA4, SPECC1, TAF15, TCEA1, TCF12, TCF3, TET1, TGFBR2, TGFBR3, THRAP3, TIMP3, TLK2, TLX1, TNFAIP3, TOP1, TP63, TPM3, TPR, TRIM33, TSHR, TTL, WEE1, WNT16, WNT2B, WNT5B, WRN, XRCC5, YWHAE, YWHAG, YWHAQ, ZEB2, ZMYM2, ZNF521

Column: pone.0126762.s009.xlsx-S5_Table-S5_Table_Genes_up-_and_down-regulated_in_DGEA_with_GSE17072_5_controls
Caption: were found differentially expressed with 4.4% and 3.3% of genes up- and down-regulated respectively (**S5 Table**)  Genes up- and down-regulated in DGEA with GSE17072 (5 controls).(XLSX)  Click here for additional data file
Genes (1470): AADAC, AADAT, ABAT, ABCA7, ABCA8, ABCA9, ABCC1, ABLIM3, ABO, ACACA, ACAD8, ACADL, ACBD7, ACKR1, ACMSD, ACOT1, ACOX3, ACSL1, ACSM5, ACTL7B, ADAM12, ADAM33, ADAMDEC1, ADAMTS14, ADAMTS9, ADCK1, ADCY9, ADD3, ADGRF3, ADGRG2, ADH1A, ADH1B, ADH1C, ADORA1, ADORA2B, ADORA3, AGAP3, AGFG1, AGL, AGPAT1, AGPAT2, AGR3, AGRN, AGTPBP1, AGTR1, AGTR2, AHNAK, AIMP1, AJUBA, AK1, AK5, AKAP11, AKAP9, ALAD, ALDH1A2, ALDH1B1, ALDH1L1, ALDH3A2, ALG8, ALKBH6, AMELX, AMPD2, AMPD3, ANGPT1, ANGPTL7, ANKEF1, ANKRD11, ANKRD33, ANKRD44, ANKS1B, ANKZF1, ANO1, AOX1, AP2M1, APBA1, APCS, APH1B, APLP1, APOBEC3A, APOL3, APTX, ARAF, ARFGAP3, ARHGAP11B, ARHGAP18, ARHGAP25, ARHGAP8, ARHGEF7, ARL10, ARL11, ARL13B, ARL4A, ARL5B, ARTN, ASB7, ASCC3, ATAT1, ATE1, ATG14, ATG4C, ATG5, ATG9A, ATG9B, ATP11A, ATP11C, ATP1A2, ATP1B2, ATP5MG, ATR, AXL, B3GNT7, BACH1, BAG1, BANK1, BBS2, BBS5, BBS7, BCAS2, BCL11B, BCL2L11, BEST1, BEX1, BHMT2, BICD2, BIN3, BMF, BMP1, BOD1L1, BRCA2, BRD4, BRD7, BRIP1, BROX, BRWD3, BTBD7, BTBD8, BTD, BUB1, C11orf52, C14orf180, C14orf39, C15orf40, C16orf86, C18orf54, C1D, C1QBP, C1QTNF4, C1QTNF6, C1orf56, C20orf96, C21orf58, C21orf91, C2orf42, C4BPA, C6orf120, C6orf62, C8orf34, C9orf85, CA12, CA3, CA4, CA6, CACNA2D1, CACNB1, CADM3, CALHM1, CALML4, CALN1, CAMK1D, CAMK1G, CAMK4, CAMTA2, CAPN1, CARD10, CARMIL2, CARNMT1, CASP1, CASP8, CASQ2, CASZ1, CAVIN2, CBFB, CBLN2, CBX2, CBX3, CCDC12, CCDC144A, CCDC150, CCDC178, CCDC18, CCDC43, CCDC51, CCDC7, CCDC82, CCDC87, CCL11, CCN2, CCNB1, CCNB1IP1, CCNE1, CCNG1, CCNG2, CCNL1, CCR4, CCSAP, CD14, CD164, CD180, CD300LG, CD36, CDC14B, CDC25A, CDC25C, CDC37L1, CDC42BPA, CDC42BPG, CDCA3, CDCA7, CDH15, CDH2, CDH9, CDK11B, CDK5R1, CDKL5, CDKN1C, CDKN2A, CDO1, CDT1, CENPE, CENPH, CENPI, CENPM, CENPO, CEP15, CEP170, CEP19, CEP63, CERK, CERS4, CES1, CETN3, CFAP418, CGAS, CHAC2, CHAF1A, CHAT, CHCHD6, CHORDC1, CHRNA3, CHRNA5, CHST6, CIC, CIDEA, CIDEC, CIT, CKAP2L, CKAP4, CLCN3, CLCN5, CLDN18, CLDN19, CLDN6, CLDN8, CLEC12A, CLEC2D, CLEC3B, CLEC5A, CLMP, CLPTM1L, CLXN, CMKLR2, CMTM1, CMTM3, CMTM4, CMTM7, CNEP1R1, CNPY3, COBL, COL10A1, COL11A1, COL17A1, COL23A1, COLEC12, COX19, COX4I2, CP, CPEB1, CPLX3, CPM, CPNE1, CPQ, CRCP, CREB3L1, CREM, CRHBP, CSAG2, CSAG3, CSF1, CSF2RB, CSNK2A1, CTLA4, CTPS1, CTR9, CUBN, CWC22, CWC27, CYBB, CYLC2, CYLD, CYP26A1, CYP2S1, CYP39A1, CYP4F12, CYTL1, DAND5, DBF4B, DBNDD2, DCDC1, DCLK1, DCLRE1A, DDHD1, DDI2, DDX11, DDX3X, DDX59, DEFB1, DEFB119, DEFB131A, DEFB132, DENND1A, DENND1B, DENND1C, DENND5B, DEPDC1, DEPTOR, DES, DGAT2, DGKE, DGKH, DHFR, DHRS12, DHRS9, DHX38, DHX57, DICER1, DLGAP2, DLGAP4, DLK1, DLK2, DLX4, DMD, DMRT2, DNAAF4, DNAH6, DNAI2, DNAJB14, DNAJC12, DNAJC14, DNAJC2, DNAJC4, DNASE1L3, DNTTIP2, DOK4, DONSON, DPH5, DPP7, DRAM1, DRC11, DRC8, DROSHA, DSC1, DSCAM, DSE, DST, DTWD1, DUSP10, DUSP14, DUSP19, DYNLRB1, DYRK1A, E2F6, E2F8, ECM2, EDDM3A, EDEM3, EDN3, EDNRB, EEF1E1, EFS, EGFL8, EGLN3, EGR2, EHD4, EIF1AD, EIF4G1, EIF5, ELK4, ELMO1, EME2, EMSY, ENAH, ENPEP, ENSA, ENTREP3, EOLA1, EPB41, EPB41L1, EPCAM, EPN2, EPPIN, EPS8L1, ERAP2, ERBB3, ERBB4, ERCC6L, ERCC8, ERGIC1, ESF1, ESM1, ESR1, EXO1, EXO5, EXOSC9, EYA3, EZH2, F2RL2, F8, FABP4, FABP6, FAIM, FAM110D, FAM111A, FAM217B, FAM8A1, FANCB, FANCC, FANCD2, FANCI, FANCL, FARP1, FAT2, FBXL14, FBXL3, FBXO22, FBXO3, FBXO8, FCAR, FCER1A, FCGR3A, FEZ1, FGA, FGD2, FGF2, FGF23, FGF5, FHL1, FHL2, FIP1L1, FKBP9, FMNL3, FN1, FNIP1, FOSL2, FOXM1, FRMD8, FRS2, FRYL, FSD1L, FTCD, FUT6, FXYD1, FYCO1, GAB1, GABARAP, GABPB2, GAN, GAREM1, GARIN1B, GAST, GBP5, GCC2, GCLC, GCNT1, GDF10, GEN1, GFAP, GFOD1, GFRA4, GGH, GGNBP2, GGTLC2, GK2, GLE1, GLIS2, GLRB, GLYAT, GNAO1, GNPTAB, GNRH2, GPALPP1, GPAM, GPC3, GPD1, GPER1, GPIHBP1, GPR119, GPR141, GPR173, GPR174, GPR52, GPRC5C, GPRIN1, GPX2, GRB2, GRHL1, GRIN1, GRIN3A, GRIPAP1, GRK3, GRK5, GSC, GSG1L, GSPT1, GSTM5, GTF2A1, GTF2H2, GTF2IRD2B, GTPBP3, GUCA1C, H1-4, H1-5, H2AC12, H2AC13, H2AC14, H2AC17, H2AC4, H2AC7, H2AC8, H2BC14, H2BC15, H2BC17, H2BC5, H2BC9, H3C10, H3C14, H3C2, H3C3, H3C7, H4C1, H4C13, H4C2, H4C6, H6PD, HAUS6, HBG1, HBP1, HCAR3, HCCS, HEPACAM2, HERC4, HFE, HIGD1B, HIPK1, HMG20B, HMGB1, HMGCS2, HMGN3, HMMR, HNRNPH1, HNRNPH3, HOXA2, HOXA9, HOXB6, HOXD12, HPCAL1, HPDL, HRC, HSD11B1, HSD17B13, HSPA13, HSPB7, HTRA3, HUS1, HYPK, IARS1, ICE2, IFNA8, IGLL1, IK, IKBKB, IL11RA, IL24, IL2RA, IL2RG, IL33, ILKAP, ING3, INSYN2A, INTS13, INTS8, IRF2, IRGQ, IRS2, IRX4, ITFG2, ITGA3, ITGA6, ITGA7, ITGAX, ITGB6, ITIH5, ITPKC, JAK3, JKAMP, KANK1, KANK2, KBTBD4, KCNA3, KCNC3, KCNH6, KCNJ16, KCNK10, KCNS3, KDM1B, KEAP1, KIAA1143, KIF18B, KIF1A, KIF21B, KIF23, KIF25, KIF6, KIN, KIR3DL2, KITLG, KLC4, KLF4, KLF5, KLF9, KLHDC7B, KLHL12, KLHL5, KLK3, KMT2C, KNL1, KY, KYAT3, LAD1, LAMA3, LAMC1, LARGE1, LATS1, LCN6, LCOR, LCORL, LCTL, LDB3, LEP, LGALS12, LGMN, LIG3, LILRA6, LILRB1, LIMS1, LIPE, LMO2, LMOD3, LNX1, LPIN2, LPL, LRIF1, LRP8, LRRC37A2, LRRC37A3, LRRC47, LRRCC1, LRRFIP1, LRRFIP2, LRRN3, LRSAM1, LSM12, LSR, LTBP1, LTBP3, LTC4S, LURAP1L, LY6D, LY6G5B, LY75, LYSMD3, LYST, LYZ, LYZL6, MACF1, MAD2L1, MAD2L1BP, MAGEH1, MAGEL2, MALT1, MAMDC2, MAML1, MANBAL, MAP2, MAP2K3, MAP2K7, MAP4, MAP4K4, MAP4K5, MAPK8IP1, MAPK8IP2, MAPK9, MAPKAP1, MAPT, MARCHF1, MARCHF8, MARCHF9, MARVELD2, MBD2, MBNL2, MBNL3, MBOAT2, MCL1, MCMDC2, MDFIC, MDM2, MDP1, ME3, MED21, MED30, MED7, MEDAG, MEFV, MEGF9, MEOX1, MEP1A, MESD, MEST, METTL16, METTL21A, METTL25, METTL4, MFAP3L, MFN1, MGAT3, MGAT4B, MINDY1, MIOX, MIS12, MKI67, MKS1, MLXIP, MLXIPL, MMEL1, MMGT1, MMP1, MMP12, MMP13, MMP14, MMP16, MMP23B, MNMIP1, MOCS2, MORF4L1, MOXD1, MPHOSPH10, MRAP, MRAP2, MRGPRF, MRNIP, MRPL30, MRPL44, MRPL55, MSH2, MSMO1, MT1A, MTCL2, MTFMT, MTFR2, MTHFD2, MTIF2, MTOR, MTUS1, MUC21, MUCL1, MUSK, MVB12B, MXD3, MYBPC1, MYBPC2, MYH4, MYLK, MYNN, MYO19, MYOM2, MYRIP, NAGK, NANP, NAPEPLD, NAV1, NBPF15, NBPF3, NBR1, NCAPG, NCAPH2, NCKAP1L, NDUFA11, NDUFA5, NDUFAF1, NDUFS4, NDUFV3, NECAB3, NECTIN1, NEDD1, NEK10, NEK2, NEK9, NF2, NFATC2, NFATC2IP, NHEJ1, NHLRC1, NHLRC3, NIBAN1, NIPBL, NIT1, NKAIN3, NME2, NMNAT2, NMNAT3, NMT2, NNAT, NNT, NOP56, NOTCH2, NPSR1, NPTN, NR3C2, NR4A3, NRIP2, NRP2, NSD3, NSG1, NSL1, NT5DC1, NTN4, NUDT21, NUDT4B, NUF2, NUP155, NUP50, NUP54, NVL, NXNL1, NXPH3, OAS2, ODAD1, ODF2L, OGA, OGFOD1, OIP5, OMA1, OPA3, OPCML, OR11L1, ORC5, ORC6, OTUD4, P2RY6, P4HA1, PACC1, PAK1IP1, PAN3, PANK1, PARP15, PARVA, PAX7, PBRM1, PCBP4, PCDH18, PCDH19, PCDHB9, PCDHGA6, PCDHGA7, PCDHGB1, PCDHGB2, PCDHGB3, PCDHGB5, PCF11, PCK1, PCNX4, PCSK6, PDE10A, PDE2A, PDE4DIP, PDE7A, PDE8A, PDF, PDK4, PDLIM1, PDPK1, PDPN, PEDS1-UBE2V1, PEG10, PEG3, PENK, PER3, PEX13, PFKFB2, PGBD2, PGM5, PHACTR4, PHF12, PHF14, PHF20, PHF20L1, PHF6, PHF8, PHTF2, PHYHD1, PI15, PI16, PI4KA, PIGA, PIGR, PIGW, PIK3CA, PIKFYVE, PILRA, PIP, PKD1L2, PKHD1, PKP1, PLAC9, PLEC, PLEKHJ1, PLIN1, PMP22, PNRC2, POFUT1, POGZ, POLI, POLK, POLR2C, POLRMT, POM121, POT1, POU4F1, PPARA, PPARD, PPFIA4, PPHLN1, PPIB, PPID, PPIG, PPIL2, PPIL3, PPIP5K1, PPM1B, PPP1CB, PPP1R12A, PPP1R15B, PPP1R1A, PPP1R3B, PPP1R9B, PPP2R3A, PPP2R5D, PPP4R2, PPP4R3B, PRAME, PRDM15, PRDM2, PRDM7, PRDX2, PRELID1, PREP, PRKCE, PRKDC, PRPF19, PRR14, PRSS27, PRTG, PSD2, PSD3, PSIP1, PSMC6, PSORS1C2, PSPH, PTER, PTGDS, PTGER3, PTGR2, PTN, PTPN11, PTPN18, PTPN2, PTPRA, PTPRC, PURG, PUS3, PXN, PYCARD, QDPR, QKI, QRICH1, RAB23, RAB27A, RAB6A, RAC3, RAD1, RAD51C, RAD52, RAD54L, RAMP3, RANBP10, RAPH1, RARA, RARB, RARRES1, RASA1, RASA4, RASAL2, RASGRP4, RASSF5, RBBP4, RBBP6, RBFOX1, RBFOX2, RBM10, RBM3, RBM39, RBMS1, RBP4, RCAN1, RCHY1, RCOR1, RECQL, REEP6, REPS2, RERE, RFFL, RFTN2, RFX2, RFX3, RGMB, RGPD2, RGPD5, RGS12, RGS22, RHBDF2, RHOBTB3, RHOF, RIPK4, RMI1, RNASE10, RNASEH2B, RNF128, RNF148, RNF168, RNF19A, RNF215, RNF5, RNF6, RO60, ROBO1, RORC, RPL35A, RPP25L, RPS27L, RPS4Y2, RREB1, RRM2, RRM2B, RSPO2, RTKN2, RTN2, RUFY2, RUMY4, RUNX1, RUNX2, RUNX3, RUSC1, RWDD4, SAA1, SAA4, SACK1D, SALL3, SAMD11, SAMD3, SAMHD1, SAMSN1, SBSN, SCARA5, SCGB1D2, SCGB2A2, SCGB3A1, SCN2B, SCN3A, SCN4B, SCRIB, SCRN2, SCUBE3, SCYL3, SDC3, SDF4, SEC24B, SEC24C, SEC31B, SELENON, SELENOP, SEMA3E, SEMA5A, SERINC3, SERPINA5, SERPINB9, SETD3, SETD6, SEZ6L, SF1, SF3B1, SFI1, SGCB, SGO1, SGSH, SH2B3, SHANK2, SHCBP1, SHROOM4, SIGLEC7, SIM2, SKIL, SLA, SLA2, SLAMF6, SLC13A3, SLC16A1, SLC23A2, SLC25A16, SLC25A25, SLC25A32, SLC25A37, SLC26A11, SLC26A3, SLC26A9, SLC29A3, SLC30A4, SLC30A5, SLC30A6, SLC31A2, SLC35A2, SLC38A10, SLC39A10, SLC39A11, SLC6A13, SLC7A11, SLC7A2, SLC7A3, SLC7A8, SLC8A1, SLC9A4, SLC9A6, SLFN11, SLTM, SLX1B, SMAD5, SMARCA2, SMC3, SMC4, SMCR8, SMYD1, SNCA, SNX14, SNX16, SNX20, SNX7, SOCS2, SOCS5, SORBS1, SORL1, SOX6, SP140, SPAG11A, SPAG16, SPAM1, SPAST, SPC25, SPHK1, SPIN2B, SPO11, SPRY1, SPRY4, SPSB2, SQOR, SRARP, SRC, SRGAP2, SRGAP3, SRI, SRPK2, SRPRB, SSB, SSH3, ST6GAL2, ST8SIA1, STAMBP, STEAP3, STK17B, STMN1, STOX1, STRADA, STX7, STYK1, STYX, SUCNR1, SUCO, SULT1A2, SULT6B1, SUMO1, SUN3, SUSD3, SVEP1, SYN2, SYNGAP1, SYNJ1, SYT7, SYTL2, SZT2, TAB3, TAC3, TACC3, TAF11, TAF1D, TAF5L, TAFA3, TAS2R20, TAS2R31, TAS2R38, TASL, TAT, TAX1BP3, TBPL2, TBX1, TCIRG1, TCN1, TCOF1, TCTA, TDO2, TDP2, TDRD7, TEAD4, TEF, TEK, TEP1, TERF1, TESC, TEX10, TEX11, TEX264, TEX30, TFDP2, TFF1, TFF3, TFR2, TGFBR2, TGFBR3, TGM2, THAP10, THAP5, THAP7, TIA1, TIMP4, TINF2, TIPARP, TLNRD1, TM4SF18, TM7SF2, TMA16, TMEM129, TMEM171, TMEM201, TMEM204, TMEM207, TMEM38B, TMEM43, TMEM68, TMOD2, TMPO, TMSB4X, TNFRSF10A, TNIP3, TNKS, TNMD, TNNT3, TNRC6B, TOP1, TP53BP2, TP63, TPM2, TPM3, TPPP3, TPRKB, TPST1, TRAPPC10, TRAPPC12, TRAPPC6B, TRARG1, TRERF1, TRIM13, TRIM14, TRIM24, TRIM27, TRIM44, TRIM49, TRIM59, TRIM60, TRIM68, TRMT11, TRMT2B, TRMT5, TRNP1, TRNT1, TRPM8, TSC2, TSC22D3, TSN, TSPAN15, TSPAN7, TSPAN8, TSPYL2, TTC21B, TTC22, TTC3, TTC9C, TTLL3, TUB, TUBA3E, TUBB3, TUBB4B, TUBG1, TUSC3, TXNL1, TYSND1, TYW5, UBA5, UBE2G2, UBE2K, UBR3, UBXN10, UHRF1, UNKL, USF1, USHBP1, USP2, USP20, USP21, USP26, USP28, USP6NL, UTP18, UTP23, UTS2, VAPA, VARS1, VCL, VCP, VEGFA, VEGFD, VEZT, VGLL3, VILL, VLDLR, VPS13B, VPS13D, VPS26A, VPS33A, WASF1, WASHC2C, WBP4, WDHD1, WDR38, WDR7, WDR74, WDR77, WDR86, WLS, WNK1, WWC1, WWP2, XKR6, XPO6, XPO7, XRCC4, XYLT1, YOD1, YTHDC1, ZBTB16, ZBTB18, ZBTB2, ZBTB37, ZBTB4, ZBTB7A, ZC3H11A, ZC3H14, ZC3H18, ZC3HAV1L, ZCCHC10, ZCCHC2, ZCCHC24, ZDHHC20, ZDHHC21, ZDHHC9, ZFAND3, ZFP36, ZFP41, ZFP42, ZGRF1, ZMAT1, ZMAT3, ZMAT5, ZMYM3, ZMYM6, ZMYND11, ZNF100, ZNF117, ZNF12, ZNF124, ZNF226, ZNF253, ZNF266, ZNF268, ZNF273, ZNF275, ZNF28, ZNF3, ZNF302, ZNF367, ZNF382, ZNF384, ZNF385B, ZNF483, ZNF546, ZNF549, ZNF554, ZNF595, ZNF607, ZNF619, ZNF675, ZNF681, ZNF695, ZNF708, ZNF710, ZNF765, ZNF780A, ZNF780B, ZNF793, ZNF800, ZNF808, ZNF81, ZNF831, ZNF85, ZNF92, ZNFX1, ZNG1A, ZNHIT3, ZNRF2, ZRANB3, ZSCAN1, ZSCAN18, ZWILCH, ZWINT, ZYG11A

Column: pone.0126762.s016.xlsx-S12_Table-S12_Table_Genes_with_somatic_mutations_targeted_with_FDA-approbed_drugs_data_base_in_http_www_fda_gov; pone.0126762.s016.xlsx-S12_Table-Unnamed_5
Caption: agents, of which 18 are drugs approved by the Food and Drug Administration (FDA) (**S12 Table**)  Genes with somatic mutations targeted with FDA-approved drugs (data base in: http://www.fda.gov).(XLSX)  Click here for additional data file
Genes (17): ALK, AR, ATR, BRCA1, BRCA2, CDH1, EGFR, ERBB3, ESR1, FGFR2, HIF1A, NOTCH1, PIK3CA, PRKCQ, PTEN, RET, TP53

Column: pone.0126762.s017.xlsx-S13_Table-S13_Table_Molecular_alterations_in_epigenetic_modifier_genes
Caption: several genes with epigenome regulatory activity were altered, including 51 up-regulated and 23 down-regulated (**S13 Table**)  Molecular alterations in epigenetic modifier genes.(XLSX)  Click here for additional data file
Genes (76): ARID1A, ARID1B, ARID2, ATF2, ATRX, AURKA, AURKB, BAZ1B, CDYL, CHD1, CIITA, CREBBP, DNMT3A, DNMT3B, DUSP1, DZIP3, EHMT2, EP300, ERCC6, EZH2, FTO, GTF3C4, H1-3, H1-4, H1-5, H2AC15, H2AC20, H2BC3, H3C3, H4C16, HAT1, HDAC10, HDAC9, IDH1, IDH2, JMJD1C, KDM5C, KDM6A, KMT2A, KMT2C, MBD2, MBD4, MECP2, MGA, MPHOSPH8, NCOA1, NCOA3, NEK6, NIPBL, NSD1, NSD2, PCNA, PHF8, PIWIL2, POGZ, PRMT1, PRMT2, PRMT3, PRMT5, PRMT6, RAI1, RNF2, RPS6KA3, RPS6KA5, SETD1A, SETD2, SETD3, SETD4, SETD6, SETD7, SETDB2, UBE2A, UHRF1, USP16, USP21, ZMYND8
